Paper: PMC9715355
Gene lists read by software from the paper's tables and supplementary files (Rummagene). Names were converted to human gene symbols, whatever the organism studied; row order is not kept.

Column: CPR-55-e13325-s002.csv--gene_id; CPR-55-e13325-s002.csv--gene_name
Caption: T24 cells (Figure 4A) and we upload the results of differential gene expression (Table **S4**)  Supplementary Table S4 Differential gene expression results across RNAseq data  Click here for additional data file
Genes (76): COA6 DDX1 PALM3 ACP2 IFT56 TACO1 EEFSEC HEMK1 STC2 HDAC8 CSTPP1 CXCL8 EIF2D CDH16 ALDH1L1 CHAC1 MAN2C1 AP3S2 COPS4 ACSF3 ITGB3BP CYB5R4 TVP23B NSL1 ZNF837 STX16 SUGT1 USP30 EMP1 INTS5 GTPBP3 SHARPIN AGK CISH TARS2 DNAAF2 EEF1AKMT4 TMEM69 GTF3C3 MAD2L1 AAR2 IL6 COQ3 PWP2 COPS7B B4GALT7 MTHFD2 CCR10 SNAPC5 ZNF580 TATDN3 DUS1L NR1H3 DCAF13 UFC1 DRG2 ALG3 PFDN4 ABCD3 C17orf75 ATPAF1 TXNRD1 IFRD1 ZER1 VPS51 MRPL48 SNX14 SLC39A3 TPRKB RAD54L2 CSTF2T PLEKHM3 KCTD9 ZNF205 ERCC6 GAL3ST1
